Paper: PMC11333293
Gene lists read by software from the paper's tables and supplementary files (Rummagene). Names were converted to human gene symbols, whatever the organism studied; row order is not kept.

Column: 43587_2024_635_MOESM4_ESM.xlsx-Figure_1L-Unnamed_0
Genes (7): TIMP1, CXCL1, CCL2, CXCL2, CXCL8, IL6, TCEAL1
